Paper: PMC12019252
Source: Rummagene, which extracts columns of genes from supplementary tables. Genes are given as human symbols even where the study used another organism, and not in the table's order.

Column: 41598_2025_96893_MOESM9_ESM.docx-3-Group
Genes (5): BAG6 C6orf47 CLIC1 GPANK1 PRB3
